Paper: PMC10235054
Source: Rummagene, which extracts columns of genes from supplementary tables. Genes are given as human symbols even where the study used another organism, and not in the table's order.

Column: 41598_2023_35716_MOESM2_ESM.pdf-7-Targeted_cDNA
Caption: after the first 24 h of Stage 4, plateauing by the third day (Fig. **S1**)  Supplementary Information 2
Genes (8): NEUROD1, NKX6-1, INS, SOX9, HES1, NFX1, PDX1, CDX2
